Paper: PMC13518933
Source: Rummagene, which extracts columns of genes from supplementary tables. Genes are given as human symbols even where the study used another organism, and not in the table's order.

Column: 41419_2026_8879_MOESM2_ESM.pdf-4-SLC2A1
Genes (46): ADAM19 ALDOC ANGPTL4 APLN ARRDC4 ASS1 BET1 BEX1 C1QL1 CRABP2 DCAF7 DEPP1 ECHDC1 FAM162A FPR1 FURIN GALNT10 GPS1 HLA-DRA IFITM3 IGFBP4 IL13RA2 IL1RN IL36RN IMPA1 LIF MIF MMP1 MNAT1 MTMR6 MYL9 OLFML2A OLFML2B OLFML3 PDK1 PFKFB4 PHLDA3 PLEKHG4 PLXDC1 PNLIPRP3 PPFIA4 RRAD SERPINB2 TMEM45A VGF ZNF395

Column: 41419_2026_8879_MOESM2_ESM.pdf-5-ATP6V0D2
Genes (45): ADAMTS14 C10orf90 CCDC30 CCL2 CCR1 CPTP CSTA CTSO CXCL2 DACT1 DCC DHRS3 DPYSL4 ESRRA FIBCD1 GCH1 GPR137B H1-0 HDAC9 LCP1 LEPR LRCH2 MED11 MTSS2 MYEF2 NRXN3 PCLO PLEKHG4B PPP2R2B RASSF4 RPS6KA2 SCUBE3 SEMA3A SERPINB7 SLC16A6 SLC7A11 SPAG4 SPINK1 TCAF2 TENM2 TRIM9 UBE2Q2 UNC5B WNT5B ZP1

Column: 41419_2026_8879_MOESM2_ESM.pdf-6-IL11
Genes (37): ADA APOL2 BEAN1 CFAP96 CHAC1 CSF1R CXCL14 CXCL3 DAPL1 DCLK1 DYDC2 EVI2B FOS HLA-DQA1 HLA-F HNMT HSF4 IFITM2 IGFBP1 IL33 INAFM1 LDAF1 LRRC32 MAMDC4 MNMIP1 PAPPA2 PCK2 PI3 PLCXD2 RAB39B RILPL2 SCG5 SH3BGR STARD9 TMEM119 TRIB3 WASF3

Column: 41419_2026_8879_MOESM2_ESM.pdf-7-SP6
Genes (36): ADAM32 ALOXE3 ANK1 ARTN CCDC178 CHRDL1 CSDC2 CXCL5 DNAH10 FAM107B FBLN5 FCRLA FGF7 GNB3 IL1A KCNS1 MGAM MLXIPL MPP3 MUC1 NPL NR3C2 OSR1 PCDHB7 PHETA1 PRRT2 PRSS3 PTER RNASE1 SCG2 SNED1 TNFAIP6 TNFSF13B TNFSF14 TUSC3 WFDC3

Column: 41419_2026_8879_MOESM2_ESM.pdf-8-PCDHB14
Genes (39): ACP3 ADAMTS13 C1QTNF6 C2orf92 CA2 CACHD1 CCN5 DLX5 EPHA3 ERC2 FDCSP G0S2 GGT5 HES7 IGFBP5 KCNK15 KCNN3 LBP LHX8 MAGED4 MMP12 NME5 PARM1 PCDHGA1 PSG5 PTGFR RENBP RHBDL3 RNF150 SERPIND1 SLC22A25 STXBP5L SYTL5 TBC1D3L THBD TRABD2B TRPM8 WDR48 ZNF337

Column: 41419_2026_8879_MOESM2_ESM.pdf-9-P2RY8
Genes (33): ALPL CADM4 CCL26 CXCL1 CYP2E1 DMBX1 DNAH11 GRAMD2B HLA-C IFITM1 KCNMB4 KLHDC7B LCNL1 MANSC1 MTFP1 MYBPH NAT2 NDRG2 PADI2 PSG2 RAB38 RAB40B RHPN1 RPTN SLC16A14 SLC38A4 SLC9A9 SLN SUN3 SUSD2 TMEM91 TNIP3 VNN1

Column: 41419_2026_8879_MOESM2_ESM.pdf-10--
Genes (36): ABCD2 AKR7L BCL2A1 BRSK2 C1QTNF3 CACNG7 CCDC190 CCDC69 CCL20 CDH23 CISH CXXC4 CYSLTR1 DACH1 DAZL DRICH1 ELMO1 FER1L6 FHIT FRAS1 GDAP1L1 HAS3 HOXD10 IGF2BP1 KLRC2 MCHR1 MSH5 MYO3B NECAB2 PLAAT4 PPIL6 SMKR1 SRD5A2 SYN3 TLE2 UBAP1L

Column: 41419_2026_8879_MOESM2_ESM.pdf-11-ACSM3
Genes (32): ARHGAP15 CALCRL CDKL2 CDNF CNKSR2 COL5A3 FCER1G FOXS1 GABRR2 GPSM3 H2BC11 IGSF22 IL33R LRRC2 MYO7B NCF2 NEIL1 NLRX1 NPIPB12 NR4A3 PCDHGA6 POU2F3 PTPRF REC8 RFPL4A ROR1 RPS6KL1 SEC31B SERPINB4 SLITRK3 TMEM178B TNXB

Column: 41419_2026_8879_MOESM2_ESM.pdf-12-S1PR1
Genes (23): ACOT1 C6orf52 CDH3 CHRNA10 CLDN14 COL21A1 DGCR6 ESM1 FEZF1 FGL2 GABRG1 GGN GRID2 GRM1 LMNTD1 MMP10 NCKAP1L NGF PKP1 RAPGEF5 SPATA6L SPRR2D TNFSF15

Column: 41419_2026_8879_MOESM2_ESM.pdf-14-LINC02846
Genes (24): ANPEP ARL14 COL11A2 COL28A1 DNAH1 DRAXIN FABP4 INMT KCNA1 LMTK1 MAGEB6 MYB NAIP NLGN4Y NPIPA7 PKP3 RAB43 RGS16 SCN5A SPNS2 THY1 TNNI3 ZGLP1 ZNF256

Column: 41419_2026_8879_MOESM2_ESM.pdf-16-HCLS1
Genes (19): BAMBI BMP7 C1QTNF12 CFAP54 CHRM3 CLXN DMRT1 EHF F8A3 GLUD2 KREMEN2 LYG1 PAGE1 PSG1 SLC38A5 TET1 TNFRSF11A ZNF385B ZNF420

Column: 41419_2026_8879_MOESM2_ESM.pdf-17-RPL37P1
Genes (12): ARAP2 CACNA1E CACNB2 CPN2 CTXND1 ENAM GLYATL1 SDCBP2 SH3TC2 SSMEM1 TMEM151B VASH2
